Paper: PMC12315416
Gene lists read by software from the paper's tables and supplementary files (Rummagene). Names were converted to human gene symbols, whatever the organism studied; row order is not kept.

Column: 12967_2025_6822_MOESM1_ESM.pdf-0-Marker1
Genes (6): ZNF671, JAM3, TAFA4, EPB41L3, PAX1, ASTN1

Column: 12967_2025_6822_MOESM1_ESM.pdf-0-Marker2
Genes (13): NPY, CADM1, POU4F3, RXFP3, ASTN1, ASCL1, ZNF671, OTX1, ITGA4, ZNF582, TAFA4, EPB41L3, PCDHGB7

Column: 12967_2025_6822_MOESM1_ESM.pdf-0-Marker3
Genes (11): SIX6, CADM1, ASCL1, POU4F3, ZNF582, ITGA4, SORCS1, ZNF536, NPY, ASTN1, ZNF671

Column: 12967_2025_6822_MOESM1_ESM.pdf-1-Marker1
Genes (6): TAFA4, EPB41L3, ZNF671, PCDHGB7, JAM3, PAX1

Column: 12967_2025_6822_MOESM1_ESM.pdf-1-Marker2
Genes (12): RXFP3, ASTN1, TAFA4, POU4F3, NPY, ASCL1, PCDHGB7, CADM1, ZNF671, EPB41L3, ITGA4, JAM3

Column: 12967_2025_6822_MOESM1_ESM.pdf-1-Marker3
Genes (13): ASCL1, ITGA4, NPY, RXFP3, SIX6, OTX1, ZNF671, ZNF536, POU4F3, CADM1, SORCS1, PCDHGB7, ZNF582

Column: 12967_2025_6822_MOESM1_ESM.pdf-2-Marker2
Genes (7): RXFP3, PCDHGB7, OTX1, ASTN1, CADM1, ZNF671, ITGA4

Column: 12967_2025_6822_MOESM1_ESM.pdf-2-Marker3
Genes (9): NPY, SORCS1, ASTN1, ZNF582, ITGA4, ZNF536, ASCL1, POU4F3, RXFP3
